Paper: PMC3293781
Gene lists read by software from the paper's tables and supplementary files (Rummagene). Names were converted to human gene symbols, whatever the organism studied; row order is not kept.

Column: 1479-5876-10-11.pdf-2-Gene; 1479-5876-10-11.nxml--Gene
Caption: Murine Leukemia Virus Reverse Transcriptase (Promega, Madison, WI) with oligo dT at 42°C for **1**  Nucleotide sequences of 10 primers for qRT-PCRβ-actinAdiponectinAIPZfp467OCNOPNCOL IBSPLPLPPARγ
Genes (6): AIP, BGLAP, IBSP, LPL, SPP1, ZNF467
